Paper: PMC9746112
Source: Rummagene, which extracts columns of genes from supplementary tables. Genes are given as human symbols even where the study used another organism, and not in the table's order.

Column: 12943_2022_1686_MOESM2_ESM.docx-1-Gene
Caption: compared by using RNA-Seq. Clinical information of the ESCC patients is summarized in Table S**1**  Additional file 2. Supplementary table
Genes (9): ATF3, BCOR, CCL19, CCL5, DUSP1, GAPDH, KLF6, PKM, RSAD2

Column: 12943_2022_1686_MOESM2_ESM.docx-4-Gene_name
Caption: compared by using RNA-Seq. Clinical information of the ESCC patients is summarized in Table S**1**  Additional file 2. Supplementary table
Genes (30): ALB, ATP5F1A, CAT, DSC1, DSG1, HNRNPA1, HNRNPA2B1, HNRNPD, HNRNPK, HNRNPM, HSP90B1, HSPA5, HSPA9, HSPD1, JUP, MCCC1, PC, PCBP1, PCBP2, PCMTD1, PKM, PRDX1, RBM4B, RPA2, SERPINA1, SFPQ, TF, TGM3, TIAL1, YWHAZ
